Paper: PMC4987284 (part 2 of 3)
Gene lists read by software from the paper's tables and supplementary files (Rummagene). Names were converted to human gene symbols, whatever the organism studied; row order is not kept.

Column: mmc2.xlsx-Sheet1-Gene_H
Caption: improvements in our bioinformatics algorithm allowed us to update the list of genomic rearrangements (**Table S1**)  Table S1. Genomic Rearrangements
Genes (1853): LAPTM4B, TRA2A, ITFG1, SLC30A8, RUNX1, SGCZ, CGGBP1, SLC39A11, NDUFAF3, CEP126, ERICH1, SLC24A3, EXOC4, ANO1, KRTAP9-2, GXYLT1, MICAL3, NAV2, GAB2, PCMT1, SLC44A3, SLIT3, WASHC5, CLNK, FKTN, CPSF2, HNRNPC, TRPM6, EFCAB5, MBTD1, CCDC66, SESN3, FGF2, SAXO6, RAD21, SPATA17, KMT2E, TMEM263, MGAT1, RGS19, PAGR1, SESTD1, NLGN1, CTSC, RASL10B, CHRM3, FCHSD2, RGS9, IGDCC3, SEMA4B, SLC23A2, NDUFAF6, FAM53B, FMN1, IL13RA1, NUP188, MCC, TECRL, BICD1, MYO1B, SLC5A10, BRMS1L, ACOT9, RNF43, BPTF, CBFA2T2, HERC1, RFTN2, ZNF418, KCNMB2, XRCC6, GAA, CPSF1, SCAPER, CRAMP1, CDH1, NSD1, AHRR, NUDT3, ABCA6, CNOT6, FRY, HSD17B13, TGFBRAP1, IGLON5, ARID1B, WDR72, XPR1, C1RL, CPD, DAPK1, COL13A1, STAG1, KRR1, KDM6A, TRPM3, LARP1, TMA16, SEC24D, DNAI2, ZRANB1, RGS3, ABTB3, SATB2, ADRA1B, IL1RAPL1, PTK2, INTS6, SH3PXD2B, CLIC5, PCDH15, SERPINA12, PAM, PTBP3, DECR1, BAGE3, UCHL3, ITIH5, EXD3, LDLRAD4, FIRRM, PDGFD, SULF2, ROBO1, GSDMC, BRCA2, PSMD14, RAPGEF2, TMEFF1, ZNF704, RAB31, TRPM1, R3HDM2, LINGO2, GNA13, CNKSR2, NALF1, FHL2, PAN2, FGF14, TGFB1, FAM114A1, SEPTIN10, DBN1, VRK1, GRIK2, ZNF277, PRKCB, SQLE, PWWP3B, RXFP1, NCAPD2, ITIH2, RBMS3, SCN4A, TDRD12, B3GALT5, FBP2, SLC20A2, STK38, PCBD2, WNK1, MAMLD1, FANCI, KCNH7, RSRC1, FTCDNL1, NUP93, LDLRAD3, MYCBPAP, NFATC3, PRSS2, TMEM116, SERTAD2, PSTPIP1, RFX2, GTF2I, CLUL1, DLG2, SH3RF3, MYO1H, TRMT11, GRIA4, FGD3, SPAG17, TPH2, ANXA2, PBRM1, RCAN1, GBX1, UBAC2, SPAST, GALR2, DKK2, KCNB2, ABCC9, TATDN1, CLPTM1L, RASGEF1B, SNRNP35, TPCN2, CCDC178, UBE3A, WSB2, MMP16, ZNF564, ANKIB1, RGPD8, SMAP1, CHD6, FANCD2, MACC1, RTN4RL1, NTN1, ZNF791, AKAP19, NAA15, F11R, GAN, ATF2, PLXDC2, CTSS, ANKRD13A, HPN, RTN4, ABCG2, GLTP, ENDOD1, OPTN, TEAD1, FARS2, DNAAF2, PPM1H, PPP3R1, NBEA, MYH10, EIF3K, NCAM2, NCF2, CEP162, ACSF2, TTC28, NDUFAF2, CNGB1, LARGE1, MUC4, MYEOV, KIR3DL1, CCDC57, SPECC1, CLYBL, BARX2, BAG4, TMEM50B, ANKRD30B, IQCM, ZHX3, TJP2, PLCB4, UBE2G2, DHTKD1, RCL1, DIAPH2, MDN1, UBE3C, ABCC1, GUCY2F, GNA14, ATG12, TLE4, LRP1B, LHFPL1, HHAT, LETM1, CDC14A, THSD4, AP3S1, GNAI2, SPAG9, SIM2, MYO1D, KCNMB4, PIAS2, PPP1R12B, DNAAF9, COL14A1, MEGF11, TMED7, WWC1, NPAS2, HARBI1, VIRMA, GSDMA, NRG1, SLC28A1, SSBP3, ZNF236, LRRC8B, KCNJ6, FMNL2, MALRD1, IQGAP1, CHEK1, POT1, IMMP2L, GIT2, TRAPPC10, ATXN1, KIAA1217, ERG, OLA1, SRCIN1, SHANK2, CKAP5, STAG3, BAIAP2L1, ARFIP1, KCNJ16, FAF2, MINK1, DDX60L, WDR70, EFCAB13, GDPD4, PDE2A, NLRP5, ZNF599, PDZRN4, TBL1XR1, ADIPOR2, NBEAL1, BACH1, NTNG1, FIGN, CCDC13, SRPK2, COL19A1, TOX, APCDD1L, KLK14, CDH12, SCYL2, EDARADD, GRIN2B, AK9, PARD3, RABGAP1L, RGMA, ERLEC1, SLC38A9, PRKCE, LRRN1, OR10J1, EYA4, ABCA4, CDH10, TEX14, GALNT7, PRR12, STRA6, DGLUCY, LPP, BCL2, ARHGAP25, SDK1, THOC1, FKBP4, TAOK1, CELSR2, TGS1, NRXN1, BIRC6, DYNC1I1, CHSY1, CCDC102B, SELENOF, PPARA, ARHGAP6, FHL1, ADAR, STPG2, CDK17, DYM, ZRANB3, SOS2, ACAP2, CFAP52, DAB1, CNNM2, TAF2, AMPH, FICD, PCCA, MYO3A, TM6SF1, HELB, CHD2, BAHCC1, SLC41A1, ADRA1A, RALGPS1, FRS2, RBM14, PPP2R5C, KIF6, CAPN1, TBC1D10A, MAP3K1, FRMPD1, PDLIM5, ERBB4, C14orf132, LRRK2, ADAM12, GALNT2, BCR, CYTH1, MYBL1, AGBL1, SLC8A1, BCAR3, MTSS1, TET1, ZNF124, RPAP2, PPP1R14C, GPR158, SETD5, ANKRD36, KCNIP4, MTMR3, EXT1, ANKUB1, RSPRY1, TRERF1, CNGB3, ARHGAP12, RAD21L1, ZNF202, TNRC6A, TSPAN8, COX7B2, SP1, PPP1R3A, TCEA3, ETV6, VLDLR, DOT1L, TMEM117, THOC3, TBC1D32, KYNU, RNF157, DAB2IP, SORBS2, BCL2L13, MED26, MGAT5, ARL15, SAMD13, CBX1, BMP8B, TRHDE, SV2C, NUDT2, EYA1, GIPC2, HS3ST4, ABCD3, LRGUK, GIGYF2, TENT5A, FBXL20, RSF1, SNX12, DOCK2, SEMA3E, KCNH6, WWOX, ZNF778, PGRMC1, MLKL, ACSL3, SYT14, UHRF2, ZNF90, TBC1D2B, PARD3B, RAB21, PKHD1L1, PKN3, PEX11G, PLCL1, TANGO6, MBP, LRRTM3, CEP128, AFG2A, FAF1, MFAP3L, JMJD1C, ANGPT1, MSI2, GABRG3, SET, JAKMIP1, TEX11, DHX35, MFSD1, POU6F2, STK24, PLD3, LMNB1, NUCKS1, ACTN1, SLC16A5, TICAM2, LTBP2, DOCK1, MYO16, ATG16L1, CHCHD3, SNTB1, SPATS2, CD2AP, ADGRV1, NBPF20, SAMHD1, ZNF345, PPFIA1, AP2B1, OPN3, RHBDD1, TPD52L2, DOK5, ZNF468, PLXNA2, ATP6V0A1, EIF3E, EMCN, KIF27, GRIA1, NOL4, MCF2, EPHA3, LRP6, SEPTIN9, ADAM32, RYR3, KANSL1L, BBX, HM13, TTLL5, KDM5B, CEP76, PPM1D, VMP1, MAP3K13, CCND3, CDH18, EPB41L3, SLC22A10, CFAP410, PTPRN2, GRAMD1B, ITPKA, TPK1, CES5A, SEC22B, ATF6, SFRP2, RAP2C, INPP5B, ZMYM2, PACS2, PTPMT1, MTA1, RPS9, MNAT1, ADK, PGLYRP3, FBXO10, FBXL5, SORBS1, ZCCHC7, MACROH2A2, UBE2O, RAB37, UNC80, TSGA10, SYT13, RRM2, ANKRD40CL, AKAP7, EXOC6B, GABRB1, EDA, EFTUD2, CTCF, ESRP1, MRPL21, EIF3H, PHF20L1, ARHGAP35, BRIP1, RPA3, UST, SPATS2L, UBQLN1, PTPRB, FAM168A, WDR59, GNB4, CPNE8, KLHL4, RIMS1, ADAMTS5, CAMKMT, ELK4, PRPSAP1, ZNF28, KY, ARFGEF3, TMEM132E, GCC2, ITGBL1, VEGFC, RALY, ZNF652, DCC, TIAM1, GAL3ST2, PSRC1, TMTC1, PRPF38A, RAB11FIP5, TRDMT1, BBIP1, CFAP77, MAGEB3, KDM2A, ANKRD13C, ASAP2, TGFBR1, MAN2A2, PDE7B, ARID5B, NOL11, SIRT1, MRPL47, ARID4B, CLEC16A, CAND1, ADAMTS7, ROR2, ARFGAP3, TWIST1, COMMD10, NBPF15, NDRG4, BPIFB2, CDK6, KCNMA1, BUD23, PPM1F, FRMD3, DMAC1, SYT9, URI1, TMCC1, PSEN1, ASAP1, LTBP1, GUF1, ZNF677, ATP6V1E1, SIRPG, TCF4, INPP5D, ANKRD24, BMP6, TBCK, CCDC38, NFIB, MRNIP, CARM1, HDX, MEX3C, CCDC73, ZFC3H1, ACBD3, ZNF607, PRKG1, CADPS, LAMA1, XRRA1, GPC4, RNF130, ASPN, AUTS2, AIFM2, GSG1L, COL4A1, KLHL14, ZFR, IPO11, MDGA2, KLK5, MARCHF4, FREM1, TRPC6, FRMD5, ALDOA, VEPH1, AFAP1, ZNF254, GRB10, GOLPH3, SPATA6, SPG7, TKT, SUV39H2, SULF1, FNTA, ACVR2A, ADCY8, SKIC8, RALGAPA1, FBXO38, DNHD1, TANC2, KCNN2, WDR36, NWD2, DIAPH1, CACNG4, LIMS1, NHSL1, LGR5, TMEM120B, RFC3, KCND3, PRKN, NCALD, PPP4R3A, MTMR6, YWHAQ, RHBDL3, SVIL, LRP4, HSF2BP, DNASE2, PRKAR1B, SCTR, IQGAP2, MRE11, USP6NL, SCARB1, COG5, ETFA, ZNF343, WIPF2, UQCC1, EYA2, PSMD3, PARVB, DCLK3, CAMK4, IL18, SYT1, ARMH1, AP3B2, FER1L6, SND1, MOV10, KCNIP1, KCNAB2, LRPPRC, FHIT, CHD7, GNAQ, BNC2, LHFPL3, DSC1, SPAG16, CUBN, ASRGL1, AANAT, SCMH1, TRAPPC9, AARSD1, TANC1, B4GALNT2, EIF3D, NOD1, SNTG1, RBMS1, CLCN3, THRB, AASS, PLD1, CDK12, ELAVL2, PBX1, SHF, TMX3, CYP4F12, SKAP2, RBL1, CPLX1, SIAH1, KICS2, MUC19, PEX5, PLCB1, RRN3, HELZ, QRICH1, SLC4A4, CEP250, ERC2, ATP8A2, TBX4, MEDAG, RBM4, MTAP, TTC29, PAK1, ERCC6L2, LAMA4, CIP2A, COPE, TRAM2, NDUFB9, CHST9, KLHL26, GTF3C3, PIK3R5, BICDL1, UXT, GNG12, RBM19, ANK1, LNPK, OSBPL10, RIT2, IGF2BP1, RGS22, ACER3, LRMDA, PRRC2B, LRRC69, COL9A3, DIP2A, RNF111, TMEM40, MRPL58, CCDC77, EMSY, EIF5AL1, WRNIP1, SEMA3A, RALYL, FANCC, METTL4, PXT1, CDH4, RCOR1, TEAD2, ZKSCAN8, SRPX2, ABHD2, KIR2DS1, HYDIN, EHF, ADCY9, CPXM2, DSCAM, TDRD1, TSBP1, RORA, PI4KA, TFPI, STOML3, PHF14, ANKRD13B, MYO10, NME2, IKZF3, GNGT1, RGL1, FHOD3, GLIS1, ZDHHC14, RAB30, FBLN7, BIN1, FA2H, KCNQ4, MYO15A, RGS7, DDX19A, CNPY4, PIGN, ATXN7, ADAMTS2, CADM4, FDXR, PTCHD4, MARK1, TBC1D9B, LSAMP, NR1I3, ZBBX, REV1, CNOT2, PSD3, MTBP, JADE2, TNS3, RAPH1, TP53, PARPBP, SYNRG, KCNG3, SPATA16, ZFHX4, XKR4, ZNF286A, AP1G2, RPGRIP1L, NUDT21, CDC42BPG, DST, ADAMTSL1, MAML2, MAGI1, MED13, CLVS1, LYPD6, CUL1, SRRM4, POLR3A, UROS, PLEKHA1, PAG1, TARBP1, AHDC1, CBFB, SLC26A7, RRP15, PRKCD, FGF12, AARS1, COL4A2, GPC6, DLGAP1, TOMM70, RAB1A, KCND2, MEP1A, EPB41L1, SMYD3, SMPDL3B, CRYGS, ADGRG6, KRT13, GCSH, TUBA1C, ZNF605, NTAN1, GARRE1, ACAD10, CCDC33, ZNF346, SBSN, THADA, OXR1, UHRF1, USP7, CACNA1E, TERF2IP, BPNT1, RHPN2, ZC3H13, NEK11, UNC45B, SMAD4, CTNNA2, PLA2G4A, ZPLD1, USP24, ZCCHC24, SORCS3, AGPAT5, ACO2, CLDN10, PDCD6, NAALADL2, PGPEP1, COL18A1, PDS5B, PRDM15, NRAP, MIDEAS, DGKI, ADGRF3, TPX2, ZBTB35, UGDH, SOBP, MYPN, RPTOR, ALMS1, KRTAP13-2, ERC1, SGK3, MPHOSPH9, GBP6, SAR1B, FNBP1, XPNPEP3, MTHFD2L, RNF220, DPCD, FBXO17, SLC39A1, MIA2, GCNT2, TM7SF3, ASTN2, RANGAP1, MARCHF1, PLAGL2, ITSN1, EXOC3, COL4A4, ESF1, ROBO2, LRRC59, VPS53, FAM184B, OAT, GRID1, SLC39A9, NSMCE2, HDAC9, FHDC1, RBM47, SMAD6, DMP1, LOXHD1, LMNTD1, NRG3, CNTN4, CFAP69, BRMS1, TSPAN2, PAGE4, GRID2, ATRN, RAG2, H2BC18, BRSK1, ERAP2, BTNL8, EPG5, TTYH2, METTL2A, TMEM232, TAOK3, PRR7, TBC1D22A, ZDHHC7, CDKAL1, CASP8AP2, BRWD1, C2CD2, NPAS3, RBMS2, EPC2, PPP3CA, SLC14A2, CYP2C8, RASA2, FSTL5, SLC7A1, CTIF, GRIN2A, HEATR4, YWHAE, AKR1C4, MAN1A1, DPP10, HMGA2, ERICH6B, ENTPD1, CRACD, AFF2, SERGEF, ZMIZ1, CADM2, TTLL6, ISL2, RPS6KA5, UBE4B, FBXW10B, PTEN, COBL, PCBP3, DCBLD1, DOCK9, RASA3, HMGCLL1, SNX14, BACH2, TUT1, AR, HAVCR2, SETBP1, TSPEAR, FGGY, EVA1C, NDST4, STK33, RHBDF2, LDHC, MATCAP2, PTPN21, PCDH11X, MTSS2, PCSK6, ITGB3BP, STAM2, FBXW10, TBC1D1, ANO2, SNTG2, CDH26, ARHGAP32, RAPGEF1, ANKS1A, ATRNL1, BFSP2, PATJ, NKAIN3, ZNF528, DLC1, TYW1, CTDSPL2, DHX32, PAMR1, ZNF148, FOSL1, NFE2L2, TP53BP2, OPCML, VPS13B, PDE1A, GNG7, PLEKHB2, SLC4A8, NOS1, TP63, USP3, DOP1B, KCNQ3, VCL, SPTLC3, ACOX1, NXPH1, WDFY3, GLIS3, SPIN1, ARHGAP21, MED13L, SMOC1, NELL1, PLEKHG1, PPP1R9A, C5, NCOA1, FAM91A1, CLSTN2, WIF1, ENTREP2, ATAD2, SGF29, RPAP3, TLE1, SYNE1, UMODL1, SLC13A2, ZNF695, ST3GAL3, FYCO1, MAGI2, PPIL2, ST18, WAC, EYS, MRC1, GTSF1, ADAMTS17, FNTB, C2CD3, ILRUN, RALGAPA2, GAB1, SLC25A17, ANKS1B, MAML1, DENND3, IL6R, PCNT, KLHL23, HMGXB3, SBSPON, GRB7, USP9X, ITGA9, ZFAND3, GRM4, FAM135B, ZNF274, TTN, ZYG11B, JARID2, TFEB, CNTNAP2, CFAP91, GFRAL, CD86, MYO5A, GRIA3, DNAH8, ELP4, TSNARE1, DYNC2LI1, VAPA, NLRP9, DRC11, FIP1L1, SNCAIP, ABLIM2, OR9Q1, CTC1, PTPN1, CNST, TMEM123, ZFPM2, SDK2, TG, DEPDC4, DPP6, LRRC71, ADGRD1, WDFY4, PAK3, WASL, RBBP7, NCMAP, DRC1, ITGB1, HECW2, FAM124B, MACROD2, GLDC, NEGR1, DIP2C, DCDC1, OSBPL1A, SGMS1, TECTA, PTPRM, ANO6, NOP58, LHFPL2, RXRG, PBLD, SH2D4B, TOP3B, RAB6A, GLI3, ARHGEF4, SMOX, POLH, ZNF154, CCNY, CNNM1, AP1M2, OSBPL9, ACAD11, ZHX2, FAM20C, ZNF331, ZBTB20, SLC22A23, ATCAY, NRXN3, CDKL5, VAV3, ZNF521, PFKL, RNGTT, MAGOHB, ITPR2, IL26, RBM6, SNX24, DNAH11, VEZT, MSRA, COX10, LRRTM4, POU2F1, SUSD4, KCNH1, ANKRD11, MTCL1, PPFIBP1, DEPDC5, UBAP2L, SPI1, PLEKHF1, WWTR1, ERO1B, HS6ST3, ANK3, DIP2B, PCDH9, RAPGEF5, MRC2, CHST8, FAT3, BLTP2, CXCL13, ZMAT1, FDPS, ULK4, RBL2, SMAD7, ZNRF3, TSPAN14, NARS1, ANO3, TBPL1, PNPT1, RP1L1, ZNF705A, C1orf21, CPA6, RRAGB, SLMAP, PUM2, ZNF407, RBM34, HECW1, OSBPL2, ZMYND8, PDE4A, CROCC, MAML3, WDTC1, FBXW11, ZNF804B, NOS1AP, CCSER1, HNRNPUL2, BCAS3, CPEB1, NUP205, ZNF534, PDK3, NSL1, TRAPPC13, MAST2, FXR1, CDHR2, TTLL4, ESYT3, FAM3B, ABCE1, LRPAP1, ADAMTS12, RPSA2, SLC12A8, SOX5, SCHIP1, HOXB7, NOTCH2, CXADR, DIXDC1, ANKRD36C, RAP1B, KRABD1, THRAP3, SNAP23, KLHL29, PROM1, PIM3, SPMAP2, RTN4R, CPLANE1, MS4A4A, ROR1, SACK1G, PTPRD, ATP2B2, CDYL, CA6, DRAM1, TRPC1, LEKR1, NKX3-2, DRD3, MS4A1, EPHB1, GMCL2, IQCH, FBN2, E2F8, TRPM2, CRIM1, PCED1B, CP, TGFBR3, ANKRD18A, COL9A1, BMPR2, ZNF91, FRAS1, LIN54, SERPINI1, KLK10, CIZ1, GPATCH2, EIPR1, DDX6, CCDC7, RHBDL2, PPP1R10, HS6ST2, CACNA1G, FAM107B, TMEM181, ART3, KCNJ3, GMDS, FAM222B, CREBBP, GALNT14, CCDC3, IQSEC2, INTS2, PAX3, PLEKHH2, BUB1, RNF121, WRAP53, CACNA1A, BCAS4, PALM2AKAP2, PHACTR2, GLS, PPP4R4, SHISA9, JADE1, CENATAC, DNAJC1, SLC1A3, PAQR5, ST3GAL1, CORO2B, HHIPL1, MID1, FOXK1, GRHL2, MID2, ZNF484, SPIRE1, CDC42BPA, PAX5, NOTCH1, SKOR2, MACROD1, PLXNB2, XYLT2, L2HGDH, PLCH1, TSC1, COL6A2, MRAS, FKBP5, GOLGA7, IZUMO1, NCOA3, HLCS, SFMBT2, TRPS1, SGK1, LARP4, APC, EXOC6, SYNE2, NT5DC1, KDM4C, L3MBTL3, SCFD1, SLC6A9, APPL1, CSMD3, NRP1, EFNA5, ASCC3, OPRM1, SPINK8, CENPP, ABCA8, GALNTL6, TPRG1, AKAP13, KCTD20, INPP4B, CYRIB, ADAM22, SH3GL2, ARMC2, GINM1, MKX, SREBF2, STX17, C8orf34, ADAM9, NSMAF, UCK2, FNDC3B, SPTBN2, FBXL7, CPNE3, RAB3GAP2, TCF7L2, MET, PPIE, PDE6H, NME7, PPRC1, OGA, PLEKHA7, CYYR1, POU6F1, SLC9A3, EDIL3, DBX2, ZNF573, SLC9B2, KANK1, TSFM, ANKRD31, RIPK4, MUC16, TVP23A, KCNQ5, ATRX, SPDYA, SYNE3, GALP, PRMT1, SHANK3, PGAP1, KCMF1, SETD1A, PSPC1, LRRC1, GPAT4, RAB7A, EEFSEC, ASIC2, GNA12, LRBA, ACSS1, TOMM40, CHODL, COLEC10, PPP1R2B, CRACR2A, WARS1, MLLT10, MAPK10, SNX31, PPIG, ZNF831, CSNK2A3, MYH14, MYH9, EZH2, GSK3B, HDAC2, ZNF8, BTRC, LTBP4, BCAS1, SGCG, DMD, PYGO1, PDCL2, RYR2, ZFP90, EPN2, FBXO32, CLRN1, SMURF1, STAG2, MARCHF10, INTS1, ACTN2, FAAH2, KRTAP12-2, PJA2, PKHD1, CNTLN, TFB2M, KIT, ZFP82, WDR7, ATP6V1A, FGF1, TRIM2, IGF1R, SCP2, DERL1, BST1, GNAO1, HTR2A, TENM2, AP1G1, CEBPB, RIOK2, REV3L, NDRG3, DTNB, RPS6KA2, CPAMD8, STAT1, ACTR10, F8, MICU1, BEST3, BEND7, GRIK1, MAP1LC3B, SEMA3D, SCOC, BRAF, RFX3, ENTHD1, TRA2B, ATP8B4, NOX3, NFIX, PDE8B, ELMO1, DAB2, TRIM7, DAZAP1, CCL14, CADPS2, ADAMTS9, RNF216, PLEKHA5, ERAP1, SEMA6A, DNM1, ENPP6, ALKBH5, ADARB2, CPNE4, CFAP61, POGLUT3, SRGAP1, FAR2, LASP1, NALCN, CDH11, PDE4DIP, MAST4, TENM4, WDPCP, NUP153, TRAPPC11, SMARCA2, STXBP4, PKIG, DACH2, ZNF200, GRIP1, EPB41, COIL, UNC5D, HEXA, NDUFS4, TCN1, NEBL, EFCAB8, DCAF13, ZNF813, BMP2K, CSTF3, PAXBP1, ITGB4, PNPLA8, KRABD4, ARHGEF10, ASH1L, RNASE10, KCNQ2, FAM193A, HPSE2, CAMK1D, CATSPERB, FSTL4, ACAA2, NME1-NME2, NREP, TBC1D31, PTPN3, DRC9, APBB2, ZBED4, PTPRK, SLC37A1, DYNC2H1, RAB8B, FAM135A, CTNNA3, C6orf62, PDE4D, NTRK3, PRCC, ZNF552, PLD5, AGXT2, CAPN5, SSH1, FAM117A, UNC5A, WRN, CACNA1D, PTTG1IP, C2orf76, CTBP2, KIFC1, AGBL4, MAP3K21, CABLES2, THAP2, SLTM, BIVM, UBE2K, TACC1, SLC2A13, PRKDC, SYN3, REST, ZNF717, DUS4L, SCAMP1, ZNF121, MEF2A, KIF16B, COLEC12, KCNT2, SLITRK5, NRF1, NBDY, LATS2, PCNX2, GRM8, LTO1, RB1, BTNL9, MMRN2, KIFAP3, CYP19A1, SHROOM4, POLR3E, SUMF1, HHIP, BICC1, DNAJC5B, SQSTM1, SLC16A1, ZNF614, UBE2R2, FKBP1A, ZDHHC16, HOXB3, SCN8A, CHD9, PPP2R2B, KLHL2, EPHA6, CCND2, FBLN5, LIFR, BTBD9, MIPEP, SIMC1, PEX11B, EPB41L4A, CALCOCO2, SLC6A4, GPR39, IKBKB, CNTNAP5, OMA1, PAX6, GSAP, PTPRR, SSBP2, SAMD12, SDR42E2, FBXL17, HS3ST3B1, DEPTOR, CLDN14, PIK3C3, MRPL39, CMTR1, NTN4, PKIB, CCDC171, INSR, MBTPS1, RHOA, RAD51B, SYNCRIP, CDCP2, KLB, SGSM1, ZNF627, NEMP2, CLCN4, D2HGDH, CA10, CTNND1, NECTIN1, ABCA10, PDSS2, QKI, ASXL1, EPHB4, TMEM165

Column: mmc2.xlsx-Sheet1-Gene_ID_H
Caption: improvements in our bioinformatics algorithm allowed us to update the list of genomic rearrangements (**Table S1**)  Table S1. Genomic Rearrangements
Genes (1837): GSDMA, TGFBR1, STAG1, HDAC2, ACTR10, SORBS1, GTF3C3, KIR2DL1, ARHGEF10, SPECC1, TENM2, ANKRD13B, MGAT5, ARFGEF3, DRC1, DRD3, SUMF1, OAT, DBN1, CHMP3, RHBDD1, INPP5D, TSPAN14, SAXO6, SPTBN2, WDR70, GCSH, PPARA, ADAM32, CADM2, BTNL8, HM13, NCOA3, ZBBX, DDX60L, CDH12, DNAJC5B, SYT13, IL18, KRTAP12-2, POU6F1, KANSL1L, CADPS, TCF4, ENTHD1, FAM193A, PATJ, RBM34, ZKSCAN8, ARHGAP12, LRBA, SLC23A2, EIF3K, SPAG16, HSF2BP, ACO2, HELZ, RALYL, ANKRD11, MCC, SHF, TANC1, SLC41A1, HEATR4, JARID2, TET1, CSTF3, CLDN14, KCNIP1, SUSD4, EPHA6, NTN4, COL4A4, KDM6A, RGS19, DKK2, C2CD3, NUP93, CRAMP1, CAMK4, DYNC1I1, CTNNA2, KIFC1, ARID4B, HNRNPK, ELP4, SCYL2, TP53BP2, LRPPRC, CAPN5, CA10, CSNK2A1, BICD1, FICD, TEAD1, GLI3, DPCD, NOTCH1, MAML1, ANO3, ZRANB1, PFKL, PLEKHG1, ANKUB1, MYBL1, NOX3, SQSTM1, MAGI1, DGKI, KLK10, AHDC1, CD86, CPAMD8, VIRMA, OPTN, ANKRD31, GRHL2, BRWD1, SSBP3, KCNQ2, SIRPG, ENTREP2, RSRC1, EIF5A, TRIM7, ZNF705A, TGFBRAP1, C5, ANKRD13A, FAM222B, OSBPL10, DHX32, CPEB1, SLC30A8, DEPDC5, DOCK2, KCNJ3, USP3, TMCC1, PBRM1, BACH1, ATXN1, DBX2, PDE6H, PPIL2, PRKG1, SYN3, BMP2K, PTTG1IP, MTSS2, TSPAN2, HHIP, FBN2, SESN3, GXYLT1, COBL, CEP162, CHD9, MED13, CLCN3, TOMM40, DENND3, PGRMC1, ANKRD18A, ATP6V1A, ABCC9, GOLPH3, SCHIP1, MDGA2, TM7SF3, URI1, PAN2, PGAP1, FRMD3, CBX1, ZNF254, COG5, CLPTM1L, TBX4, CCND2, EXOC6B, CORO2B, BBIP1, MALRD1, AASS, NME1-NME2, ZNF704, ZBED4, CBFB, EFCAB5, NDUFB9, KLHL26, TBC1D10A, AKR1C4, ZMAT1, PBX1, NFATC3, SFMBT2, CABLES2, FAF2, TSFM, PCNT, TMEM132E, PPP3CA, FARS2, UBE2K, RRN3, GNAI2, SLC25A17, IGLON5, PPP2R5C, SQLE, KCNJ6, PPP4R3A, FYCO1, ASXL1, SETD1A, FBLN7, ADRA1B, ACAP2, PLEKHF1, GMDS, GRB7, IQCH, RP1L1, VAV3, WASL, MEF2A, BCR, WDPCP, SLC39A1, WDR7, PHF20L1, DYNC2H1, AFG2A, COL19A1, ABCG2, GAL3ST2, SLC2A13, MBTPS1, ARMC2, IGF1R, ZNF804B, CDK6, LRP6, PXT1, RASA2, ATG16L1, ACOT9, TMEM263, ARFGAP3, ZBTB35, GALP, ADCY8, PCDH9, CHODL, PCCA, VPS53, KIF27, ACAA2, FAM117A, NRG3, EPB41L3, CHST9, LIMS1, UROS, POU2F1, ZNF552, STAG3, SMARCA2, KCNQ4, TSPEAR, ITIH5, FNBP1, UBE4B, PLXNB2, FHL2, YWHAQ, GNAQ, KY, DRC9, CELSR2, ARID1B, TRMT11, GRID2, RANGAP1, SLC13A2, WIF1, RGS22, ACAD11, ETFA, B4GALNT2, RAG2, RCOR1, RRP15, SLC8A1, EXD3, SNX14, PPIG, LIFR, PCSK6, CNTLN, SLC38A9, FREM1, LRRC69, CYP19A1, PLXDC2, LRRTM4, DNAH8, SEPTIN10, TBC1D1, AK9, STXBP4, ERCC6L2, CHD2, RUNX1, SNX31, RNF111, GCC2, ZFAND3, CACNA1E, ATF6, EIF3D, ASPN, SERGEF, FAM91A1, NLRP5, RAB3GAP2, SH3GL2, ANXA2, XRRA1, PKN3, CHD7, ITIH2, CCDC77, SLC4A4, SLC5A10, MARK1, TSPAN8, RAB21, RALY, BUD23, NRP1, C2orf76, CADM4, MBP, NREP, KCNH1, GPATCH2, TANC2, INTS1, UBE3C, PPP3R1, GABRB1, PDGFD, BCL2, ITGB1, TBC1D22A, MACROD2, WAC, LTBP1, TBCK, TACC1, UNC5A, NFE2L2, INPP4B, LRPAP1, COLEC12, VLDLR, PDE4D, SMAD4, LAPTM4B, HS6ST2, OLA1, TRPM3, KICS2, ZNF286A, WDR36, FHL1, PAX5, PLD5, INTS6, CAND1, ZNF791, SLMAP, SBSPON, PRCC, FAM184B, GBX1, BARX2, SPMAP2, SGSM1, FSTL5, IL1RAPL1, NCF2, MTSS1, RIMS1, ST18, NALF1, HDAC9, PGLYRP3, SEC24D, TTN, RFX3, ACSL3, TICAM2, CTSS, PDE7B, FAF1, RHBDL2, PRKCE, ZNF345, FNDC3B, CPNE4, CLEC16A, OSBPL1A, KCND2, RCL1, CEP76, REST, HARBI1, PLCH1, CMTR1, LRMDA, CCDC33, NALCN, MRPL58, RAD21, ATRN, NPAS3, THRAP3, NDUFS4, ART3, POLH, IQSEC2, MICAL3, ZNF627, QRICH1, ZNF274, PAK3, EYA1, ACBD3, CUL1, DNAH11, ZNF831, KLK5, FBXL7, CYYR1, PPRC1, ITGB3BP, PTPN21, LOXHD1, NDRG3, ZNRF3, TSBP1, MTHFD2L, EDARADD, NELL1, USP9X, SLITRK5, DECR1, MYO3A, TRPC1, SNTG2, TTLL5, EPN2, FRMD5, WDTC1, SMURF1, ZDHHC14, QKI, GMCL1, SNX24, TRHDE, FSTL4, GNB4, ATXN7, DIXDC1, DOCK9, IL6R, TFB2M, HS3ST3B1, FBXO10, NSD1, PIK3R5, SNCAIP, PTK2, CDC42BPA, ARHGAP35, AP2B1, MAGI2, IGF2BP1, HTR2A, PRSS1, PLCB1, ANKS1B, DERL1, IKZF3, TP53, POFUT1, ZDHHC7, NME2, NLGN1, ABLIM2, COLEC10, DAPK1, HYDIN, MTA1, MRAS, CPXM2, TWIST1, RAB6A, SH2D4B, ACKR2, DCAF13, SLC26A7, LDLRAD4, MYH10, PCMT1, NUP205, EPC2, DIAPH2, ATP6V0A1, TRPC6, PTPRK, ZMIZ1, MTMR3, SPATA17, ARHGAP25, SYNCRIP, STAG2, TAF2, GTSF1, PDCD6, CCDC178, ZNF343, MAST2, BCAS1, RRAGB, SMOX, SRPK2, SRGAP1, MTCL1, CYP4F12, THAP2, CTCF, ST3GAL3, MYH14, EEF1A1, PCDH15, CALCOCO2, NAALADL2, TLE1, ERICH1, SEMA4B, LRRTM3, MAN2A2, ADARB2, ANK3, SLC6A4, MYH9, FBXW10, ANKS1A, TCN1, SEMA3A, NEMP2, CHD6, MSI2, BIVM, FAT3, PTPRD, SYT9, HLCS, GSK3B, MOV10, HELB, PBLD, CHSY1, GNGT1, ANKRD36C, DAZAP1, ZFP90, LTBP4, GALNT7, SMAP1, CTIF, NFAT5, ADCY9, BCAS3, GRIA4, ACAD10, FBXL20, MACROH2A2, PLCB4, LNPK, RBM19, RAB31, FTCDNL1, CCDC38, AP3B2, ANGPT1, COL6A2, RAD21L1, MLKL, ADGRV1, TM6SF1, CFAP69, NOD1, EYS, ANKRD36, SESTD1, DOP1B, CLIC5, FHOD3, ZNF407, ROR2, MAST4, ZNF90, THOC3, RNF121, PPP2R2B, RNF157, KCNQ5, WDR72, ARHGAP21, UBE3A, SLC16A1, FAM168A, PLD3, SCOC, MRE11, COX7B2, PLXNA2, DIP2C, SEM1, ATP8A2, ARID5B, ABCA6, FAM124B, FBP2, UNC5D, SH3PXD2B, AP1G2, EIPR1, KRABD4, SORBS2, USP7, C2CD2, NSMAF, KIT, WDR59, DMD, PRPSAP1, MATCAP2, GLTP, MIDEAS, HPN, LMNB1, FBXL17, FAM53B, EPHA3, GSDMC, PCNX2, CPNE3, MUC16, BACH2, BCAS4, GAB2, SPINK8, COL18A1, COMMD10, RGS7, BICDL1, COL4A1, ITGB4, FCHSD2, OR10J1, SLC6A9, AFAP1, FOXK1, RAP1B, LRGUK, KIR3DL1, RNF130, CPSF2, MATR3, LRP4, RNF216, PARD3, CDH10, THADA, NCMAP, HS6ST3, L2HGDH, SDR42E2, MAML2, SPATA16, SMAD7, BEND7, LHFPL2, VAPA, PTPRN2, GRID1, SACK1G, MET, RAPGEF2, PPP1R12B, ZCCHC7, ITSN1, TMED7, PPIE, TTC28, CASP8AP2, ZNF528, JADE1, PPFIBP1, MICU1, ZNF813, NHSL1, RYR3, USP24, TRAPPC9, PSMD14, ERG, FAM135B, CHRM3, TBL1XR1, FKTN, ASAP2, PLEKHA7, RABGAP1L, MED26, MAP3K1, PYGO1, PAMR1, BPTF, TGS1, KDM5B, RFC3, ZCCHC24, ADAM9, RTN4R, KDM4C, ZC3H13, NDUFAF2, TPRG1, DIAPH1, PPM1D, COPE, PAM, HMGXB3, GAA, STRA6, ZNF91, SERPINI1, MMP16, LYPD6, MEGF11, SBSN, DST, AGPAT5, ZNF124, ZNF605, RASGEF1B, KLHL29, FBLN5, PACS2, PDSS2, ZNF599, KIFAP3, SLC14A2, PAQR5, STPG2, FANCD2, PSMD3, SRRM4, ZNF534, UBAP2L, SLC44A3, ANK1, ARHGEF4, BRSK1, VRK1, LGR5, CNOT6, SLC9B2, RFTN2, RAB11FIP5, NEBL, CFAP91, ZNF652, BMP6, MGAT1, REV1, CNPY4, MAML3, VCL, ATP8B4, BMPR2, TMEM117, GNA12, ZFP82, TRAM2, KLK14, ZNF236, JMJD1C, RNGTT, ACTN2, DPP10, TENT5A, SH3RF3, COL14A1, BIRC6, STK24, MFAP3L, ITPR2, CA6, DNM1, PDE4A, BTBD9, FRMPD1, PIGN, LETM1, ACTN1, RAP2C, POT1, PROM1, CFAP61, PCED1B, ZHX3, ZNF778, RTN4RL1, DIP2B, FAAH2, CCDC13, AP1M2, ZDHHC16, NEK11, LRP1B, TECTA, MYO15A, SCFD1, FANCI, SVIL, NRAP, ADK, LTBP2, AP1G1, GAB1, FDXR, HHIPL1, OPN3, SIRT1, PTEN, MRPL21, SLC28A1, CCDC73, PIAS2, GRIK2, ZNF277, CES5A, COX10, SYNE3, MACROD1, NOL4, ANO1, LRRK2, CREBBP, DNAAF9, SIM2, ADAM12, ERBB4, KRT13, AGBL4, RAB8B, GOLGA7, CPLANE1, LHFPL3, MARCHF1, CTC1, CNTN4, EIF3H, ERC2, ANKRD13C, ALDOA, PSPC1, TERF2IP, PRPF38A, NCAM2, STOML3, FAR2, ATG12, SYNE2, DYM, NAV2, FBXO32, XPNPEP3, ATF2, NECTIN1, CCDC102B, CENPP, SATB2, CDH4, CLCN4, MUC4, TBC1D2B, CLRN1, BBX, ESYT3, SEMA6A, XPR1, CNNM1, MID2, CRACR2A, SPDYA, GLDC, RPA3, TBC1D32, TOP3B, FGD3, PTGES3L-AARSD1, JAKMIP1, WSB2, DNAAF2, PLEKHA5, DTNB, DNAJC1, C14orf132, ROBO1, COL9A1, FIGN, ADRA1A, SOBP, MAGEB3, ULK4, PPFIA1, RBM4, R3HDM2, ARMH1, PDE1A, PTPRR, PEX11G, EDA, CDKAL1, YWHAE, DOK5, CDKL5, BPIFB2, SGK3, PCDH11X, RAPH1, FGF14, NLRP9, ABCD3, TMEM116, KIAA1217, NUP153, LAMA4, SGF29, ZFHX4, ATRX, AMPH, ALKBH5, MCF2, FOSL1, AGXT2, ZNF607, FAM107B, CXCL13, ANKRD30B, CTDSPL2, TRAPPC10, OSBPL2, GNG12, GRAMD1B, D2HGDH, TBPL1, KIF16B, MPHOSPH9, RAD51B, CSMD3, NDUFAF3, TUBA1C, RNF43, FANCC, PDZRN4, MLLT10, L3MBTL3, PDE2A, CCDC57, MYEOV, KCND3, TRPS1, MKX, ATCAY, HNRNPUL2, KRR1, ZNF331, PSD3, OXR1, PKHD1, SETD5, ZNF468, SPAST, PPP1R14C, PRKAR1B, ATP6V1E1, DRAM1, DSCAM, ZNF564, STX17, PDK3, ADAM22, RALGAPA1, GRIA3, GPC6, SEMA3D, TBC1D9B, CHURC1-FNTB, TLE4, TKT, ENPP6, CPLX1, SIAH1, KLHL4, LARP1, MRNIP, CAMK1D, UXT, PPP1R10, DSC1, LRRC8B, NDRG4, PLA2G4A, SLC12A8, SNAP23, PIK3C3, CEP126, PTPN3, GALR2, NRG1, SCP2, F11R, HOXB3, SCAMP1, CNTNAP2, ELMO1, TMEM232, FA2H, AP3S1, ZFR, PPP1R2, TRPM2, SERPINA12, SLC16A5, DLC1, TNS3, SSH1, SHANK3, SNTG1, IZUMO1, PSRC1, ZNF695, NARS1, PKHD1L1, STK38, OR9Q1, LARGE1, RHOA, GRIK1, ADGRD1, SNX12, GIPC2, DPP6, INTS2, KLHL2, IPO11, AKAP19, BAG4, MYPN, RIPK4, EYA4, AANAT, SKOR2, NOS1, CAPN1, SND1, DCLK3, RPS6KA2, MEX3C, SV2C, RBMS3, CHST8, EYA2, EMCN, GNAO1, KCNB2, CPNE8, RBMS1, DYNC2LI1, SGK1, ILRUN, SKAP2, TARBP1, GALNT2, FRY, ERICH6B, AIFM2, PLEKHA1, FAM135A, SYNE1, RB1, POGLUT3, CDK17, SGCZ, XYLT2, APCDD1L, ABCA10, IL13RA1, DAB1, TRPM6, BCAR3, ARHGAP32, CAMKMT, ANO6, MID1, MNAT1, KCNG3, PRMT1, SCAPER, NXPH1, CDK12, INPP5B, PTPMT1, GPC4, GDPD4, PRKN, ENTPD1, RNASE10, EPHB4, GPAT4, PTBP3, ADAMTS17, THRB, PNPLA8, APC, APBB2, CNNM2, ZNF614, TPX2, ZNF573, FBXL5, RALGPS1, CRACD, CTNND1, IQCM, ZYG11B, RPAP3, UBE2G2, ASIC2, ARB2A, PEX5, ADIPOR2, EPB41L4A, GNA13, ABTB3, PRKCD, CLVS1, POU6F2, TBC1D31, PDS5B, MACC1, ERC1, TJP2, CFAP410, RBL2, DOT1L, PRKCB, VEPH1, LRRC59, MTMR6, KMT2E, ABHD2, TMEM123, ROR1, SEMA3E, FIP1L1, RTN4, SDK2, CCDC66, UCK2, OPRM1, BRMS1L, WWC1, MS4A1, CDH26, TRERF1, MRPL47, DOCK1, ATRNL1, SREBF2, LRRN1, NTNG1, LHFPL1, XKR4, CHEK1, MYO16, NOTCH2, ESRP1, EXOC3, SCARB1, GPR39, ASTN2, RAB1A, RGS9, TMEM165, WWOX, ACSF2, TPH2, FGF12, SUV39H2, SLC4A8, COL4A2, ZFPM2, SAMD12, PEX11B, RSPRY1, TDRD1, CFAP52, GNG7, MFSD1, SPATA6, ZNF121, LTO1, WASHC5, UST, LMNTD1, TAOK3, SEPTIN9, RHBDF2, BNC2, SCMH1, NKAIN3, HMGA2, KCMF1, DEPDC4, DGLUCY, EVA1C, KCNMB2, SAR1B, BRAF, NFIB, GARRE1, DAB2IP, CCDC3, SHROOM4, NRXN3, BCL2L13, SFRP2, GRM4, RGMA, SULF2, EIF3E, NUCKS1, SOX5, ARHGAP6, CKAP5, FRAS1, GBP6, NSMCE2, TTLL6, NPAS2, SPAG17, BEST3, NOP58, DCBLD1, UQCC1, SSBP2, UBE2O, GLIS1, C1RL, APPL1, KYNU, RBM47, ATAD2, SLC37A1, SLC24A3, FGF2, SAMHD1, POLR3A, CENATAC, SCN8A, CPSF6, PCBP3, TSGA10, HAVCR2, RAB30, PRR7, CNGB1, GSG1L, PSTPIP1, PARVB, ZNF418, VEGFC, ZNF28, TGFBR3, SLC7A1, SHANK2, SLTM, CACNG4, DAB2, UHRF2, KCNT2, WNK1, BRIP1, WIPF2, ATP2B2, NAA15, PAX3, CPD, CDH1, ABCC1, COIL, CACNA1D, UCHL3, SLC22A23, CNGB3, PLEKHB2, SHISA9, CACNA1G, PDE8B, NBEA, MAP3K21, TRDMT1, TENM4, KCNAB2, REV3L, RBM6, SULF1, GCNT2, LAMA1, ZNF521, LDLRAD3, ACVR2A, CLNK, TEX11, IKBKB, WWTR1, EPB41L1, MBTD1, TRIM2, KCNMB4, ZFC3H1, SORCS3, BRMS1, FHIT, CBFA2T2, RBM14, TRAPPC13, RHBDL3, NTAN1, THOC1, RBBP7, PDCL2, ACSS1, HEXA, ADAMTS5, RPS6KA5, RFX2, LPP, RXFP1, ELAVL2, EXOC6, PAX6, NDUFAF6, TPCN2, UMODL1, BTRC, EFNA5, DNHD1, PDLIM5, CDC42BPG, TG, CUBN, KCNH7, AKAP7, ADAMTS12, CCDC171, ITGBL1, RALGAPA2, ST3GAL1, LIN54, ADAMTS9, MTBP, NEGR1, TEAD2, TMX3, RIOK2, H2BC18, EDIL3, PGPEP1, BST1, MSRA, MTAP, ADAR, NFIX, MAPK10, ERO1B, PKIG, RSF1, GLS, ACOX1, POLR3E, ADAMTS7, TRPM1, NCAPD2, KLB, CPA6, CYTH1, TUT1, BRCA2, AFF2, ZNF484, DACH2, GABRG3, RAPGEF1, NTM, SGMS1, JADE2, ALMS1, PI4KA, FKBP4, PPP1R3A, ZNF148, SNTB1, METTL2A, FHDC1, NBEAL1, MRC2, MARCHF10, ASRGL1, DIP2A, E2F8, CLYBL, ITPKA, PTCHD4, FKBP1A, GFRAL, TPD52L2, SARS2, CROCC, RPGRIP1L, LRRC1, SELENOF, CCSER1, PARPBP, ERAP2, BPNT1, OSBPL9, ZNF677, EXOC4, TDRD12, PHF14, COL13A1, MARCHF4, NUP188, NTN1, SPIN1, SPATS2, ACER3, BUB1, PALS2, KCNH6, PPP1R9A, TGFB1, METTL4, DDX6, MEP1A, TATDN1, RORA, MYCBPAP, SPAG9, FNTA, SMOC1, CEBPB, CLSTN2, RGS3, TEX14, SAMD13, ISL2, RGPD8, NUDT2, MYO5A, NOL11, ZPLD1, BLTP2, ABCA4, TAOK1, MYO1D, VEZT, CTNNA3, PTPRM, PPM1F, ANKRD40CL, TVP23A, MINK1, NTRK3, HSD17B13, EMSY, SYT14, KMT2C, BIN1, CLUL1, UGDH, RAB37, DMAC1, MAMLD1, TMA16, CDC14A, FRS2, SLC39A11, TMEFF1, MS4A4A, FER1L6, SDK1, PIM3, ETV6, GIGYF2, ZNF717, WDFY4, PAG1, IGDCC3, FXR1, CP, RYR2, HECW2, STK33, TCF7L2, UBE2R2, MRPL39, ADAMTSL1, NWD2, CNST, F8, GNA14, CNOT2, ABCA8, MYO10, FKBP5, CLDN10, CGGBP1, RCAN1, MEDAG, HS3ST4, TRA2B, GIT2, PLAGL2, SPG7, EPG5, GRB10, ZBTB20, ABCE1, CATSPERB, HHAT, TPK1, MUC19, PALM2AKAP2, RBL1, ERAP1, NBDY, SLC39A9, ANO2, EXT1, RBMS2, MIPEP, AUTS2, SYT1, DLGAP1, ARL15, ZNF154, GRM8, TMEM50B, C6orf62, SRPX2, ADGRF3, AHRR, ITFG1, PLEKHH2, TSC1, KRTAP9-2, GUF1, PHACTR2, GPR158, USP6NL, ARFIP1, FDPS, NOS1AP, AARS1, C8orf34, PUM2, PCBD2, RGL1, TFPI, DNASE2, KCNQ3, RPS9, WDFY3, PLCL1, TFEB, CADPS2, TYW1, SERTAD2, ZNF346, MYO1H, C1orf21, ESF1, CACNA1A, IQGAP2, FAM3B, SIMC1, EEFSEC, EPHB1, NUDT21, SLC1A3, KCNJ16, DHX35, ZHX2, ASH1L, FGGY, LINGO2, FAM114A1, ASAP1, SETBP1, THSD4, FMNL2, NDST4, NME7, GRIP1, MAP3K13, HMGCLL1, EPB41, NT5DC1, DLG2, NR1I3, SPIRE1, CFAP77, INSR, DUS4L, RNF220, RXRG, SPATS2L, ANKIB1, KCNMA1, RPTOR, SLC20A2, PTPN1, GRIN2A, MAGOHB, GALNTL6, KCTD20, TOMM70, SCN4A, OMA1, PRDM15, GRIA1, BFSP2, SLIT3, CDH11, CDYL, BICC1, WRAP53, CYP2C8, TSNARE1, HPSE2, TMEM40, RAPGEF5, DMP1, PRR12, KCNN2, WRNIP1, ADAMTS2, CEP128, KRABD1, PAGE4, CIZ1, KIF6, BAIAP2L1, CDH18, FBXO38, TOX, PNPT1, XRCC6, ASCC3, MMRN2, COL9A3, VMP1, KRTAP13-2, CIP2A, PLD1, HNRNPC, GUCY2F, IL26, PWWP3B, LASP1, PTPRB, EFCAB13, FAM20C, VPS13B, KCNIP4, CHCHD3, MAP1LC3B, LRRC71, RHPN2, PARD3B, CPSF1, CD2AP, PPP4R4, RASA3, TNRC6A, UBQLN1, KLHL14, TMEM181, RPAP2, GSAP, PSEN1, EFCAB8, CDCP2, KANK1, PAK1, FIRRM, EZH2, DCC, DHTKD1, GALNT14, LARP4, NKX3-2, SOS2, DRC11, ZMYND8, CXADR, AKAP13, SP1, LSAMP, ZNF202, CYRIB, B3GALT5, CTSC, LATS2, MAN1A1, PJA2, ITGA9, ANKRD24, TTC29, NCOA1, TTYH2, ZNF200, NCALD, SKIC8, FBXW11, STAM2, DNAI2, TANGO6, PDE4DIP, SCTR, EHF, UNC80, CARM1, ZMYM2, ENDOD1, NRXN1, TTLL4, SMYD3, MIA2, SLC9A3, WRN, ZRANB3, CNTNAP5, CTBP2, TIAM1, FBXW10B, HDX, KDM2A, DEPTOR, TMEM120B, TECRL, FGF1, TP63, ELK4, UBAC2, ADGRG6, IMMP2L, ERLEC1, TMTC1, OGA, CDHR2, RIT2, IQGAP1, GINM1, SNRNP35, PAXBP1, TRA2A, CRYGS, MDN1, SMAD6, MED13L, PKIB, RAB7A, SET, NRF1, SMPDL3B, GLIS3, STAT1, TRAPPC11, UNC45B, HERC1, AR, CNKSR2, HECW1, EFTUD2, CCND3, CEP250, WARS1, CRIM1, TCEA3, ROBO2, DDX19A, SPTLC3, SLC22A10, SGCG, NSL1, BMP8B, SPI1, MYO1B, BTNL9, CCNY, LDHC, PPM1H
